Paper: PMC12414902
Source: Rummagene, which extracts columns of genes from supplementary tables. Genes are given as human symbols even where the study used another organism, and not in the table's order.

Column: mmc1.xlsx-Sheet1-Gene; mmc3.xlsx-Sheet1-Genes
Genes (759): ABCF1 ACE ACIN1 ACP5 ACTR1B ADAM17 ADAR ADORA2A AGER AGT AHR AICDA AIM2 AIRE AKT1 AKT2 AKT3 ALAS2 ALOX15 ALOX5 ANGPT1 ANXA1 AP1B1 AP1M1 AP1S1 AP2A1 AP2A2 AP2M1 APC APP AQP4 AQP9 ARF1 ARHGEF1 ARRB2 ATF2 ATG101 ATG4B ATG5 ATG9A ATM ATP6V0A1 ATP6V0C ATP6V1C2 ATP6V1H BABAM1 BAD BAX BCL10 BCL2 BCL2A1 BCL2L1 BCL6 BCLAF1 BDNF BIRC2 BIRC3 BLK BLNK BMP8A BMPER BRAF BRWD1 BST2 BTK BTLA C1QA C1QB C2 C3 C5 C5AR1 CAMK2D CAMK2G CAMP CAPN1 CARD11 CARD8 CASP1 CASP3 CASP5 CASP8 CBL CCL13 CCL18 CCL19 CCL2 CCL20 CCL21 CCL3 CCL4 CCL5 CCL8 CCR1 CCR7 CD14 CD163 CD164 CD177 CD19 CD209 CD22 CD24 CD244 CD27 CD274 CD276 CD28 CD34 CD3D CD3E CD3G CD4 CD40 CD40LG CD44 CD46 CD5 CD52 CD55 CD59 CD6 CD68 CD7 CD70 CD74 CD79A CD80 CD81 CD83 CD84 CD86 CD8A CD8B CD96 CDC42 CDH2 CDK8 CDK9 CDKN1A CEACAM3 CFB CFD CFH CFLAR CFP CGAS CHUK CIITA CLEC4E CLU CMKLR1 CPA3 CR2 CRCP CREB1 CREB3 CREB3L2 CREB3L4 CREBBP CRP CSF1 CSF2 CSF2RA CSF3R CSK CTLA4 CTNNB1 CTNND1 CTPS1 CTSA CTSC CTSO CTSW CUL1 CX3CL1 CXCL1 CXCL10 CXCL12 CXCL13 CXCL2 CXCL5 CXCL8 CXCL9 CXCR1 CXCR4 CXCR5 CXCR6 CYBA CYBB CYC1 CYLD DAB2IP DAXX DDIT4 DDX24 DIABLO DLL1 DLL4 DNMT1 DNMT3A DTX3L DVL2 DYNLL2 E2F4 EBI3 EGF EGR2 EIF4A2 EIF4EBP1 ELANE ELAVL1 ELK1 ENO1 EOMES EP300 ERAP2 ERO1A ETS1 EZH2 F13A1 F8 FADD FAS FASLG FBXO7 FBXW11 FCAR FCGR1A FCGR2B FCN1 FCRL1 FCRL2 FCRL3 FCRL4 FCRL5 FES FGR FLT1 FLT4 FOXP1 FOXP3 FPR1 FURIN G6PD GATA3 GBP2 GBP3 GBP5 GCLC GHDC GMPR GNLY GRB2 GRK2 GRK6 GRN GSDMD GSK3B GSTP1 GUCY1B1 GUSB GZMA GZMB GZMH GZMM H2AC6 H2AC8 H2BC12 H2BC5 H3C10 H3C8 H4C5 H4C8 HAVCR2 HDC HERC5 HERC6 HIF1A HLA-A HLA-B HLA-C HLA-DMA HLA-DMB HLA-DOA HLA-DOB HLA-DPA1 HLA-DPB1 HLA-DQA1 HLA-DQA2 HLA-DQB1 HLA-DQB2 HLA-DRA HLA-DRB1 HLA-DRB5 HLA-E HLA-F HMGB1 HMGB2 HPRT1 HRAS HSD11B1 HSP90AB1 HSP90B1 HSPB1 ICAM1 ICOS ICOSLG ID1 IDO1 IFI27 IFI30 IFI35 IFI44 IFI44L IFIH1 IFIT1 IFIT3 IFITM1 IFITM3 IFNA1 IFNAR1 IFNAR2 IFNB1 IFNG IFNGR1 IKBKB IKBKE IKBKG IKZF1 IKZF3 IL10 IL10RA IL10RB IL12A IL12B IL12RB1 IL13 IL15 IL17A IL17C IL17F IL17RC IL18 IL18R1 IL18RAP IL1A IL1B IL1R1 IL1RN IL2 IL21 IL21R IL22 IL23A IL23R IL27 IL27RA IL2RA IL2RB IL2RG IL33 IL4 IL4R IL5 IL6 IL6R IL6ST IL7 IL7R IMPDH1 IMPDH2 INS INSR IRAK1 IRAK2 IRAK4 IRF1 IRF2 IRF3 IRF4 IRF7 IRF9 ISG15 ISG20 ITGA4 ITGA5 ITGAL ITGAM ITGAX ITGB2 ITGB7 ITK ITPR3 JAG1 JAG2 JAK1 JAK2 JAK3 JUN KBTBD8 KIF22 KIR3DL2 KIT KLC1 KLRB1 KLRD1 KLRK1 KMT2A KRAS LAG3 LAT LBP LIF LILRB1 LPIN1 LRR1 LRRC41 LTA LTB LTBP1 LTF LY96 LYN MACROH2A2 MAF MAGED1 MALT1 MAML3 MAN2B1 MAP2K1 MAP3K14 MAP3K7 MAP4K2 MAPK11 MAPK12 MAPK14 MAPK15 MAPK3 MAPK7 MAPKAPK3 MBP MCL1 MDM2 MEF2A MEFV MLLT3 MMP3 MMP9 MPO MPV17 MPZ MPZL1 MRPS7 MS4A1 MS4A2 MS4A4A MSN MSRB2 MTMR14 MTMR3 MTOR MTR MX1 MYC MYD88 MZB1 NCAM1 NCR1 NEO1 NF1 NFATC1 NFATC2 NFE2L1 NFE2L2 NFKB1 NFKB2 NFKBIA NFKBIB NFKBIE NFKBIZ NIBAN3 NKG7 NKIRAS2 NLRP1 NLRP3 NMT1 NOD1 NOD2 NOTCH1 NOTCH2 NOTCH3 NPRL2 NPRL3 NPTN NR4A2 NRAS NRBF2 NRDE2 NUDT1 OAS1 OAS2 OASL OAZ1 OCIAD2 ORAI1 OTUD7B OTULIN P2RX4 P2RX7 PADI2 PADI4 PANX1 PARD3 PARP1 PAX5 PCGF2 PDCD1 PDCD1LG2 PDPN PF4V1 PGK1 PIK3CA PIK3CD PIK3R2 PKM PLAAT4 PLAUR PLCB1 PLCB2 PLCG1 PLCG2 PLD3 PLEKHB2 PNOC POLR1C POLR1D POLR2A POLR3D POLR3H POMC POU2F2 PPARG PPBP PPIA PPP2R5D PRDM1 PRDX2 PRF1 PRKCD PRKCQ PRKDC PRKN PRMT5 PROS1 PSIP1 PSMB10 PSMB8 PSMB9 PSTPIP1 PTEN PTGER4 PTGS2 PTK2 PTK2B PTPN11 PTPN18 PTPN22 PTPN6 PTPRC PVR PYCARD RAC1 RAG2 RAP1A RASSF5 RB1 RBPJ RELA RELB RHOA RIGI RIPK1 RIPK2 RIPK3 RNASEH2A RNF126 RO60 ROCK1 ROCK2 RORA RORC RPL4 RPS6KA5 RRAS2 RSAD2 S100A12 S100A7 S100A8 S100A9 S100B S1PR1 S1PR4 S1PR5 SAR1B SBNO2 SDC1 SDHA SELE SELENBP1 SELL SERPINA1 SERPINF2 SERPING1 SGK1 SH2D1A SIGIRR SIGLEC1 SIGLEC5 SIPA1 SIRT1 SKIL SKP1 SLAMF6 SLAMF7 SLC3A2 SLC7A5 SMAD2 SMAD3 SMAD4 SMAD5 SMARCA4 SMN1 SNCA SOCS1 SOCS3 SOCS5 SOD1 SP100 SP3 SPI1 SPIB SPPL2B SPTAN1 SQSTM1 SRC STAT1 STAT2 STAT3 STAT4 STAT5A STAT5B STAT6 STING1 STK11 STK11IP STK26 STRADB SYK TAB1 TAB2 TAB3 TAL1 TANK TAPBP TATDN1 TAX1BP1 TBC1D10B TBK1 TBP TBX21 TCF4 TCF7L2 TCIRG1 TCL1A TEK TELO2 TG TGFB1 TGFB3 TGFBR1 TGFBR2 THBD THBS1 TICAM1 TIGIT TIRAP TLR2 TLR4 TLR5 TLR7 TLR9 TMEM176A TNF TNFAIP3 TNFRSF10A TNFRSF10B TNFRSF11A TNFRSF13B TNFRSF13C TNFRSF14 TNFRSF17 TNFRSF1A TNFRSF1B TNFRSF4 TNFRSF9 TNFSF10 TNFSF11 TNFSF13 TNFSF13B TNFSF4 TNS1 TOLLIP TP53 TP53INP2 TPO TRADD TRAF1 TRAF2 TRAF3 TRAF5 TRAF6 TRAT1 TREM1 TREX1 TRIM14 TRIM21 TRIM25 TRIM26 TRIM35 TRIM68 TRIM8 TSC2 TUBB TXN TXNIP TYK2 TYROBP UBA52 UBB UBE2L3 UBE2L6 UBE2S UNC93B1 USP21 VAMP2 VAV1 VCAM1 VCL VWF WNT10B XBP1 XIAP XRCC6 YY1 ZAP70 ZBP1 ZDHHC2 ZNF385A

Column: mmc4.xlsx-HC1-Unnamed_0; mmc4.xlsx-HC1-Unnamed_1; mmc4.xlsx-HC2-Unnamed_0; mmc4.xlsx-HC2-Unnamed_1; mmc4.xlsx-HC3-Unnamed_0; and 1 more
Genes (306): ACER1 ACTA2 ADAM12 AHNAK2 AIF1 AKR1C1 ALOX5AP APCDD1 APOD AQP1 AQP3 AREG ARHGDIB ASPN ATF3 AXL BASP1 BCAN BCL6 BHLHE41 BIRC3 BIRC5 C11orf96 C1QA C1orf54 C5AR1 CALCRL CALD1 CAPNS2 CBFA2T3 CCL19 CCL22 CCL27 CCND1 CCR7 CD163 CD1A CD1B CD274 CD3D CD3E CD3G CD4 CD40LG CD52 CD68 CD69 CD79A CD83 CD8A CD93 CDC20 CDH19 CDH5 CDK1 CENPF CES1 CLDN1 CLDN4 CLDN5 CLEC10A CLEC9A COCH COL17A1 COL5A2 COL6A1 COL6A2 COL6A3 COTL1 COXFA4L2 COXFA4L3 CPE CPVL CRABP2 CRYAB CTSW CTSZ CX3CR1 CXADR CXCL12 CXCL16 CXCL2 CXCR4 CYB561A3 DCT DEFB1 DSC1 DST DUSP2 ECSCR EDNRB ENAH ENPP1 FABP4 FABP5 FBLN1 FBXO7 FCER1A FCER1G FCGR1A FGFBP1 FKBP8 FOXP3 FRZB FSCN1 GATA2 GATA3 GEM GIMAP7 GNG11 GPR157 GPR183 GPR4 GYPC GZMK H4C3 HAPLN1 HAVCR1 HAVCR2 HBD HES1 HMGB2 HMGN2 HRAS HTRA1 ICAM1 ICOS ID2 ID4 IDO1 IFI27 IFITM1 IFNG IGF1 IGFBP2 IGFBP3 IGFBP5 IGFBP7 IL10 IL15 IL17A IL1B IL2RA IL32 IL33 IL3RA IL4I1 IL6 IL7 INHBA INSIG1 IRF4 IRF8 ITGA1 ITGA6 ITGAE ITGAX ITGB1 ITM2A KIT KLRB1 KRT15 KRT18 KRT2 KRT5 KRTDAP LAG3 LAMB3 LCA5L LCK LENG8 LEPR LGALS2 LSAMP LST1 LTB LUM LY6D LYPD3 LYVE1 LYZ MAF MAL2 MAP2K1 MAP2K2 MARCKSL1 MEF2C MFAP4 MFAP5 MGP MIMS2 MITF MKI67 MLANA MMP2 MMP27 MMRN1 MNDA MT1F MT1X MTOR MYC MYCT1 MYH11 MYL9 MZB1 NLGN4Y NMB NOTCH3 NR2F2 NR4A2 NSG1 NUSAP1 PBXIP1 PCDH7 PDCD1 PDGFRA PKHD1L1 PKIB PLAC9 PLP1 PLVAP PMEL POSTN PRDM1 PROX1 PTGDS PTGER3 PTGR1 PTN PTPRCAP PTTG1 QPCT RAMP2 RASSF8 RGCC RGS1 RGS5 RHEB RHOV RNASE1 RORC RRM2 RUNX2 RUNX3 S100A13 S100A14 S100B SELE SELL SERPINB2 SERPINB5 SFRP1 SFRP2 SLC25A37 SLC25A39 SLC2A3 SLC8A1 SLPI SNCA SOCS1 SOD3 SOSTDC1 SOX15 SOX17 SPARCL1 SPRY1 STAT3 STMN1 STRADB SYNPO2 TACSTD2 TAGLN TBX21 TFAP2A TFAP2B TFF3 TFPI TFPI2 TGFB1 TGFB2 THBS2 THY1 TIGIT TM4SF1 TMEM150C TMEM176A TMEM45A TNF TNFRSF17 TOP2A TP63 TRPM1 TSC22D1 TSPAN33 TUBB2B TYMS TYR TYROBP TYRP1 UBE2C VIM VWF WDFY4 YAP1 ZNF683

Column: mmc6.xlsx-Human_skin_panel-Gene; mmc6.xlsx-Human_skin_panel-Ensembl_ID
Genes (257): ACER1 ACTA2 ADAM12 AHNAK2 AIF1 AKR1C1 ALOX5AP APCDD1 APOD AQP1 AQP3 AREG ARHGDIB ASPN ATF3 AXL BASP1 BCAN BHLHE41 BIRC3 BIRC5 C11orf96 C1QA C1orf54 C5AR1 CALCRL CALD1 CAPNS2 CBFA2T3 CCL19 CCL22 CCND1 CCR7 CD1A CD1B CD3D CD3E CD3G CD40LG CD52 CD68 CD69 CD79A CD83 CD8A CD93 CDC20 CDH5 CDK1 CENPF CES1 CLDN1 CLDN4 CLDN5 CLEC10A CLEC9A COCH COL17A1 COL5A2 COL6A1 COL6A2 COL6A3 COTL1 COXFA4L2 COXFA4L3 CPE CPVL CRABP2 CRYAB CTSW CTSZ CXADR CXCL12 CXCR4 CYB561A3 DCT DEFB1 DSC1 DST DUSP2 ECSCR EDNRB ENAH ENPP1 FABP4 FBLN1 FBXO7 FCER1A FCER1G FGFBP1 FKBP8 FRZB FSCN1 GATA2 GEM GIMAP7 GNG11 GPR157 GPR183 GPR4 GYPC GZMK H4C3 HAPLN1 HBD HES1 HMGB2 HMGN2 HTRA1 ID2 ID4 IDO1 IFI27 IFITM1 IFNG IGFBP2 IGFBP3 IGFBP5 IGFBP7 IL1B IL2RA IL32 IL33 IL3RA IL4I1 INHBA INSIG1 IRF4 IRF8 ITGA6 ITGB1 ITM2A KIT KLRB1 KRT15 KRT18 KRT2 KRT5 KRTDAP LAMB3 LCK LENG8 LEPR LGALS2 LSAMP LST1 LTB LUM LY6D LYPD3 LYVE1 LYZ MAL2 MARCKSL1 MEF2C MFAP4 MFAP5 MGP MIMS2 MITF MKI67 MLANA MMP2 MMP27 MMRN1 MNDA MT1F MT1X MYC MYCT1 MYH11 MYL9 MZB1 NLGN4Y NMB NOTCH3 NR2F2 NR4A2 NSG1 NUSAP1 PBXIP1 PCDH7 PDGFRA PKHD1L1 PKIB PLAC9 PLP1 PLVAP PMEL POSTN PROX1 PTGDS PTGER3 PTGR1 PTN PTPRCAP PTTG1 QPCT RAMP2 RASSF8 RGCC RGS1 RGS5 RHOV RNASE1 RRM2 S100A13 S100A14 S100B SELE SERPINB2 SERPINB5 SFRP1 SFRP2 SLC25A37 SLC25A39 SLC2A3 SLC8A1 SLPI SNCA SOD3 SOSTDC1 SOX15 SOX17 SPARCL1 SPRY1 STMN1 STRADB SYNPO2 TACSTD2 TAGLN TFAP2A TFAP2B TFF3 TFPI TFPI2 THBS2 THY1 TM4SF1 TMEM150C TMEM176A TMEM45A TNFRSF17 TOP2A TP63 TRPM1 TSC22D1 TSPAN33 TUBB2B TYMS TYR TYROBP TYRP1 UBE2C VIM VWF WDFY4

Column: mmc6.xlsx-Custum_panel-Gene; mmc6.xlsx-Custum_panel-Ensembl_ID
Genes (49): BCL6 CCL27 CD163 CD274 CD4 CDH19 CX3CR1 CXCL16 CXCL2 FABP5 FCGR1A FOXP3 GATA3 HAVCR1 HAVCR2 HRAS ICAM1 ICOS IGF1 IL10 IL15 IL17A IL6 IL7 ITGA1 ITGAE ITGAX LAG3 LCA5L MAF MAP2K1 MAP2K2 MTOR PDCD1 PRDM1 RHEB RORC RUNX2 RUNX3 SELL SOCS1 STAT3 TBX21 TGFB1 TGFB2 TIGIT TNF YAP1 ZNF683
